Paper: PMC6826144
Gene lists read by software from the paper's tables and supplementary files (Rummagene). Names were converted to human gene symbols, whatever the organism studied; row order is not kept.

Column: ACEL-18-e13017-s001.xlsx-Sheet-Unnamed_3
Caption: A final list of 13 SNPs is provided in Table **S1**  Click here for additional data file
Genes (10): ACYP2 CTC1 DHX35 NAF1 PXK STN1 TERT ZBTB46 ZNF208 ZNF676
